Source: Rummagene, which extracts columns of genes from supplementary tables. Genes are given as human symbols even where the study used another organism, and not in the table's order.

Genes (1421): A2M, AARS1, AASDHPPT, AATF, ABCE1, ABCF1, ABCF2, ABCG8, ABHD11, ABI1, ACAA1, ACAA2, ACAD9, ACADM, ACADSB, ACADVL, ACAT1, ACAT2, ACBD3, ACIN1, ACLY, ACO1, ACOT2, ACOT7, ACP1, ACSL4, ACTA1, ACTA2, ACTB, ACTBL2, ACTL6A, ACTN1, ACTN2, ACTN4, ACTR1A, ACTR2, ACTR3, ACTR3B, ADAMTS1, ADH5, ADI1, ADK, ADNP, ADPRS, ADRM1, ADSL, ADSS2, AFG2B, AGPS, AHCY, AHNAK, AHSA1, AHSG, AIFM1, AIMP2, AIP, AK1, AK2, AKAP8, AKR1B1, ALB, ALCAM, ALDH18A1, ALDH7A1, ALDH9A1, ALDOA, ALDOC, ALYREF, ANAPC10, ANP32A, ANP32B, ANP32E, ANXA1, ANXA11, ANXA2, ANXA3, ANXA5, ANXA6, ANXA7, AP1B1, AP1M1, AP2B1, APBB1IP, APEX1, API5, APLP2, APMAP, APRT, ARCN1, ARF1, ARF4, ARF6, ARFIP1, ARHGDIA, ARHGDIB, ARHGEF1, ARHGEF18, ARHGEF2, ARK2N, ARMC6, ARPC1A, ARPC1B, ARPC2, ARPC3, ARPC5, ARPC5L, ARPP19, ATAD3A, ATG5, ATIC, ATP5F1A, ATP5F1B, ATP5F1C, ATP5MG, ATP5MK, ATP5PB, ATP5PD, ATP5PF, ATP5PO, ATP6V1A, ATP6V1B2, ATP6V1E1, ATP6V1G1, ATP8A2, ATXN2, ATXN2L, AURKB, B2M, BABAM1, BAG2, BAG3, BANF1, BASP1, BAX, BCAS2, BCAT2, BCCIP, BCLAF1, BLMH, BLVRA, BOP1, BRIX1, BSG, BTF3, BUB3, BUD31, BYSL, BZW1, C11orf58, C11orf68, C1QBP, C1orf122, CACYBP, CAD, CALD1, CALR, CALU, CAND1, CAP1, CAP2, CAPG, CAPN2, CAPNS1, CAPRIN1, CAPZA1, CAPZB, CARHSP1, CARS1, CASP4, CAST, CAT, CAVIN1, CAVIN3, CBR3, CBX1, CBX5, CC2D1A, CCDC124, CCDC86, CCN1, CCT2, CCT3, CCT4, CCT5, CCT6A, CCT7, CCT8, CD2AP, CD44, CDC37, CDK3, CDV3, CFL1, CFL2, CGAS, CHCHD2, CHD4, CHERP, CHMP5, CHORDC1, CIAO2B, CIAPIN1, CIRBP, CKB, CKS2, CLIC1, CLIC4, CLINT1, CLNS1A, CLTA, CLTC, CLTCL1, CMAS, CMPK1, CNDP2, CNN2, CNN3, CNPY3, COLGALT1, COMMD2, COMMD3, COMMD9, COPA, COPB1, COPE, COPG2, COPZ1, COQ6, COQ9, CORO1B, CORO1C, COTL1, COX17, COX4I1, COX5A, COX6C, COX7A2, CPNE1, CPNE3, CPOX, CPSF3, CPSF6, CRABP2, CRK, CRKL, CRTAP, CS, CSDE1, CSE1L, CSNK2A1, CSRP2, CSTB, CSTF1, CSTF2, CTBP1, CTH, CTNNA1, CTNNBL1, CTNND1, CTPS1, CTSB, CTSC, CTSD, CTTN, CTU1, CUTA, CYB5A, CYCS, CYFIP1, CYRIA, CYRIB, DAP3, DARS1, DAZAP1, DBI, DBN1, DCPS, DCTD, DCTN1, DCTN2, DCTN4, DDB1, DDT, DDX1, DDX17, DDX18, DDX19B, DDX21, DDX39A, DDX3X, DDX41, DDX42, DDX46, DDX47, DDX5, DDX50, DDX54, DDX6, DECR1, DEK, DENR, DFFA, DHX15, DHX8, DHX9, DIAPH1, DIDO1, DKC1, DLAT, DLD, DLST, DNAJA1, DNAJA2, DNAJB1, DNAJB11, DNAJC17, DNAJC7, DNAJC8, DNAJC9, DNM1L, DNM2, DNM3, DNMT1, DNPH1, DNTTIP1, DPH5, DPP3, DPY30, DPYSL2, DPYSL3, DPYSL5, DRAP1, DSTN, DUT, DYNC1H1, DYNC1I2, DYNC1LI1, DYNLL1, DYNLRB1, DYNLT1, EBNA1BP2, ECH1, ECHS1, EDF1, EEA1, EEF1A1, EEF1A2, EEF1B2, EEF1D, EEF1E1, EEF1G, EEF2, EFHD2, EFTUD2, EGLN1, EHD1, EHD4, EIF1AY, EIF2A, EIF2AK2, EIF2B1, EIF2S1, EIF2S2, EIF2S3, EIF3A, EIF3B, EIF3D, EIF3E, EIF3F, EIF3G, EIF3H, EIF3I, EIF3J, EIF3K, EIF3L, EIF3M, EIF4A1, EIF4A2, EIF4A3, EIF4B, EIF4E, EIF4G1, EIF4G2, EIF4G3, EIF4H, EIF5, EIF5A, EIF5A2, EIF5B, EIF6, ELAC2, ELAVL1, ELOC, EML4, ENO1, ENO2, ENOPH1, ENSA, ENY2, EPB41L2, EPPK1, EPRS1, ERH, ERO1A, ERP29, ERP44, ESD, ESF1, ETF1, ETFA, EWSR1, EXOSC7, EZR, FADD, FARSA, FARSB, FASN, FAU, FBL, FEN1, FH, FKBP1A, FKBP3, FKBP4, FLNA, FLNB, FLNC, FOXK1, FSCN1, FTO, FTSJ3, FUBP1, FUBP3, FUS, FXR1, G3BP1, G3BP2, G6PD, GANAB, GAPDH, GAPDHS, GAR1, GART, GATAD2B, GBA1, GBE1, GBF1, GCDH, GCN1, GDI1, GDI2, GEMIN4, GET3, GFPT2, GID8, GINS3, GIPC1, GLO1, GLOD4, GLRX, GLRX3, GLS, GLUD1, GMFB, GMPS, GNAS, GNB2, GNPNAT1, GON7, GOT1, GOT2, GPD1L, GPD2, GPI, GPKOW, GPN1, GRB2, GRPEL1, GRSF1, GSPT1, GSR, GSS, GSTK1, GSTM4, GSTO1, GSTP1, GTF2F2, GTF2I, GTPBP4, H1-2, H2AC1, H2AC12, H2AZ2, H2BC13, H2BC21, H3-7, HADH, HADHA, HADHB, HARS1, HBE1, HCFC1, HDAC1, HDAC2, HDGF, HDGFL3, HDLBP, HEBP1, HEBP2, HEXB, HFE, HGS, HIBADH, HINT1, HINT2, HIRIP3, HLA-A, HLA-B, HMBS, HMGA1, HMGB2, HMGB3, HMGN2, HMGN5, HNRNPA0, HNRNPA1, HNRNPA2B1, HNRNPA3, HNRNPAB, HNRNPC, HNRNPCL1, HNRNPD, HNRNPDL, HNRNPF, HNRNPH1, HNRNPH2, HNRNPH3, HNRNPK, HNRNPL, HNRNPM, HNRNPR, HNRNPU, HNRNPUL1, HPCA, HPCAL1, HPRT1, HSBP1, HSD17B10, HSD17B4, HSP90AA1, HSP90AB1, HSP90B1, HSPA1L, HSPA4, HSPA4L, HSPA5, HSPA8, HSPA9, HSPB1, HSPD1, HSPE1, HSPH1, HYI, HYOU1, IAH1, IARS1, IDH1, IDI1, IFI16, IFIT5, IGF2BP2, IKBIP, IL18, ILF2, ILF3, IMMT, IMPA1, IMPDH1, IMPDH2, INA, INF2, INTS3, IPO4, IPO5, IPO7, IQGAP1, IRF2BP2, ITGA2B, ITGA3, ITGA5, ITGB1, ITIH2, JPT1, KARS1, KCTD12, KHDRBS1, KHDRBS3, KHSRP, KIF18B, KIF5B, KLC1, KPNA4, KPNB1, KRT18, KRT19, KRT2, KRT5, KRT7, KRT71, KRT75, KRT8, KYAT3, LACTB, LAGE3, LAMP2, LAP3, LARP1, LARS1, LASP1, LCP1, LDHA, LDHAL6B, LDHB, LGALS1, LGALS3, LGALS3BP, LIMA1, LLPH, LMNA, LMNB1, LMNB2, LONP1, LPP, LPXN, LRPAP1, LRPPRC, LRRC59, LRRFIP1, LSM1, LSM2, LSM3, LSM4, LSM8, LTA4H, LTF, LUC7L, LUC7L2, LUM, LYAR, LYPLA2, LZIC, MACF1, MACROH2A1, MAGED2, MAGOHB, MANF, MAP1B, MAP1LC3B2, MAP2K2, MAP4, MAP7D1, MAPRE1, MARCKS, MARCKSL1, MAT2A, MAT2B, MATR3, MBD3, MBP, MCAM, MCM2, MCM3, MCM4, MCM6, MCM7, MCTS1, MDH1, MDH2, MDP1, METAP2, MFAP1, MMP14, MPHOSPH10, MPHOSPH6, MPLKIP, MPST, MRE11, MRFAP1, MRPL1, MRPL12, MRPL17, MRPL38, MRPL39, MRPL4, MRPL49, MRPL50, MRPL53, MRPS16, MRPS22, MRPS25, MRPS35, MSN, MTA2, MTCH2, MTHFD1, MVB12A, MYBBP1A, MYCBP, MYDGF, MYG1, MYH10, MYH9, MYL6B, MYL9, MYO1C, NAA10, NAA15, NACA, NAGA, NAMPT, NANS, NAP1L1, NAP1L4, NAPA, NARS1, NASP, NCAPD2, NCAPG, NCAPH, NCBP3, NCKIPSD, NDRG1, NDUFA13, NDUFA5, NDUFA8, NDUFAF2, NDUFB10, NDUFS3, NDUFS8, NEDD4L, NEDD8, NELFCD, NELFE, NEXN, NHERF1, NIBAN2, NIF3L1, NIP7, NIT2, NLN, NMD3, NME2, NMT1, NOLC1, NONO, NOP16, NOP2, NOP56, NOSIP, NPEPPS, NPLOC4, NPM1, NPM3, NRBF2, NRBP1, NRDC, NSF, NSFL1C, NSUN2, NT5E, NUCLEOLIN, NUDC, NUDCD1, NUDT21, NUDT5, NUMA1, NUP35, NUP43, NUP54, NUP62, NUP88, NUSAP1, NUTF2, NXN, OAT, OGFR, OLA1, OSTF1, OTUB1, OXSR1, P3H1, P4HB, PA2G4, PABPC1, PABPC4, PABPN1, PAFAH1B1, PAFAH1B2, PAFAH1B3, PAICS, PAK2, PAK3, PAPSS1, PARK7, PARP1, PAWR, PBDC1, PC, PCBP1, PCBP2, PCDHA9, PCIF1, PCMT1, PCNA, PCNP, PCYT1B, PDAP1, PDCD10, PDCD2L, PDCD5, PDCD6, PDCD6IP, PDCL3, PDHB, PDIA3, PDIA4, PDIA6, PDLIM1, PDLIM3, PDLIM5, PDS5A, PDZD11, PEA15, PEBP1, PEPD, PEX19, PFAS, PFDN2, PFDN4, PFDN5, PFDN6, PFKP, PFN1, PFN2, PGAM2, PGD, PGK1, PGLS, PGM1, PGM2, PGRMC1, PHAX, PHB1, PHB2, PHC2, PHPT1, PICALM, PIN1, PIN4, PITHD1, PITPNB, PKLR, PKM, PLEC, PLIN3, PLOD1, PLS1, PLS3, PMPCB, PNN, PNPO, POFUT1, POLR2C, POLR2H, PPA1, PPA2, PPIA, PPIB, PPID, PPIF, PPIG, PPIH, PPIL1, PPIL4, PPM1F, PPM1G, PPP1CA, PPP1CB, PPP1CC, PPP1R12A, PPP1R14B, PPP1R18, PPP1R7, PPP1R9B, PPP2CA, PPP2R1A, PPP2R1B, PPP2R2A, PPP2R2B, PPP2R2C, PPP2R5D, PPP4R3A, PPP6C, PPP6R3, PPT1, PQBP1, PRDX1, PRDX2, PRDX3, PRDX4, PRDX5, PRDX6, PRKAR1A, PRKCSH, PRMT1, PRMT5, PROX1, PRP4K, PRPF19, PRPF3, PRPF31, PRPF38B, PRPF4, PRPF40A, PRPF8, PRPH, PRPS1L1, PRRC1, PRRC2C, PRXL2B, PSAP, PSAT1, PSIP1, PSMA1, PSMA2, PSMA3, PSMA4, PSMA5, PSMA6, PSMA7, PSMB1, PSMB2, PSMB3, PSMB4, PSMB5, PSMB6, PSMB7, PSMC1, PSMC2, PSMC3, PSMC4, PSMC5, PSMC6, PSMD1, PSMD11, PSMD12, PSMD13, PSMD14, PSMD2, PSMD3, PSMD4, PSMD5, PSMD6, PSMD7, PSMD8, PSME1, PSME2, PSME3, PSMG3, PSPC1, PSPH, PTBP1, PTBP2, PTGES3, PTK2, PTPA, PTPN11, PTRH2, PTRHD1, PUF60, PUM3, PWP1, PXN, PYCR1, PYGB, PYGL, QKI, RAB10, RAB8A, RACK1, RAD23A, RAD23B, RALY, RALYL, RAN, RANGAP1, RAP1B, RARS1, RAVER1, RBBP4, RBBP7, RBM14, RBM25, RBM3, RBM39, RBM8A, RBMXL2, RCC1, RCC2, RCN1, RDX, REXO2, RFC3, RFC5, RFK, RGS10, RHEB, RHOG, RIOX2, RIPK1, RNF138, RNH1, RNMT, RNPEP, RNPS1, RO60, ROCK2, RPA1, RPA2, RPL10A, RPL10L, RPL11, RPL12, RPL13, RPL13A, RPL14, RPL15, RPL18, RPL18A, RPL19, RPL22, RPL23, RPL24, RPL26L1, RPL27, RPL3, RPL30, RPL31, RPL35, RPL35A, RPL36, RPL37A, RPL38, RPL4, RPL5, RPL6, RPL7, RPL7A, RPL7L1, RPL8, RPL9, RPLP0, RPLP1, RPLP2, RPN2, RPRD1B, RPS10, RPS11, RPS12, RPS13, RPS14, RPS15, RPS15A, RPS16, RPS17, RPS19, RPS2, RPS20, RPS21, RPS23, RPS24, RPS25, RPS3, RPS3A, RPS4X, RPS6, RPS6KA1, RPS7, RPS8, RPS9, RPSA, RRBP1, RRM1, RRM2, RRP9, RSL1D1, RSU1, RTCB, RTF2, RTRAF, RUVBL1, RUVBL2, RWDD1, S100A10, S100A11, S100A13, S100A16, S100A6, SAE1, SAFB, SAR1A, SAR1B, SARNP, SARS2, SART1, SART3, SBDS, SCCPDH, SCFD1, SCGB1D1, SCO1, SCP2, SCRN1, SDCBP, SDF2, SDF2L1, SDHA, SDHB, SEC23A, SEC23B, SEC23IP, SEC31A, SEPTIN7, SEPTIN9, SERBP1, SERPINB6, SERPIND1, SERPINE1, SERPINH1, SET, SF3A1, SF3A2, SF3A3, SF3B1, SF3B2, SF3B3, SF3B6, SFN, SFPQ, SFR1, SFXN1, SGTA, SH3BGRL, SH3BGRL3, SH3GLB1, SHMT1, SHMT2, SKP1, SLC1A5, SLC25A24, SLC25A5, SLC2A1, SLIRP, SMARCC1, SMC1A, SMC2, SMC3, SMC4, SMCHD1, SMG9, SMU1, SNAP91, SND1, SNRNP200, SNRNP40, SNRNP70, SNRPA, SNRPB, SNRPB2, SNRPC, SNRPD1, SNRPD2, SNRPD3, SNRPE, SNW1, SNX24, SNX3, SNX4, SOD1, SOD2, SORD, SPC24, SPC25, SPINDOC, SPR, SPTAN1, SPTBN1, SQOR, SQSTM1, SREK1, SRFBP1, SRI, SRP14, SRP54, SRP72, SRP9, SRPK1, SRRM1, SRRM2, SRRT, SRSF1, SRSF11, SRSF2, SRSF3, SRSF4, SRSF5, SRSF7, SRSF9, SSB, SSBP1, SSR1, SSR4, SSRP1, ST13, STAM, STAT3, STAU1, STIP1, STMN1, STMN2, STOML2, STRAP, STRBP, SUB1, SUGP1, SUGT1, SUPT16H, SUPT5H, SWAP70, SYNCRIP, SYNE1, SZRD1, TACC3, TAF15, TAGLN2, TALDO1, TAOK3, TARDBP, TARS1, TAX1BP3, TBC1D10B, TBCA, TBR1, TCEA1, TCERG1, TCOF1, TCP1, TERF2IP, TFAM, TFG, TFRC, TGM2, THBS1, THOC3, THOP1, THRAP3, THYN1, TIAL1, TIMM13, TIMM44, TIMM9, TIMP3, TJP1, TJP2, TK1, TKT, TLN1, TLN2, TLR9, TMED10, TMED2, TMEM263, TMOD3, TMPO, TMSB10, TNPO1, TNXB, TOM1, TOM1L1, TOMM22, TOMM34, TOMM40, TPD52L2, TPI1, TPM1, TPM2, TPM3, TPM4, TPP2, TPR, TPT1, TRA2A, TRA2B, TRAP1, TRIM25, TRIM28, TRIP10, TRIR, TRMT6, TSG101, TSLIG3A, TSNAX, TSR1, TTBK2, TTC1, TTI1, TTLL3, TUBA1C, TUBA4A, TUBA4B, TUBB, TUBB1, TUBB2A, TUBB3, TUBB4B, TUBB6, TUFM, TUT7, TWF1, TWF2, TXLNA, TXN, TXNDC12, TXNDC17, TXNDC5, TXNL1, TXNRD1, TYMS, U2AF1, U2AF2, U2SURP, UAP1, UBA1, UBAP2, UBAP2L, UBE2C, UBE2D2, UBE2E1, UBE2I, UBE2K, UBE2L3, UBE2M, UBE2N, UBE2V1, UBE2V2, UBQLN1, UBQLN4, UBR4, UBXN1, UCHL3, UFD1, UFM1, UGP2, UMPS, UPF1, UQCRC1, UQCRC2, UQCRFS1, UROD, USP14, USP15, USP39, USP5, UTP14A, VARS1, VASP, VAT1, VBP1, VCL, VCP, VDAC1, VDAC2, VDAC3, VIM, VPS29, VPS35, WARS1, WASHC2C, WASL, WDR1, WDR12, WDR45, WDR5, WDR77, XPNPEP3, XPO1, XRCC5, XRCC6, YAP1, YARS1, YBX1, YBX3, YTHDF2, YWHAB, YWHAE, YWHAG, YWHAH, YWHAQ, YWHAZ, YY1, ZC3H14, ZC3H15, ZC3H18, ZC3H4, ZFP91, ZNF185, ZNF326, ZNF384, ZNF696, ZPR1, ZYX
Column: 1471-2407-14-194-S4.xls-Table_S3-Unnamed_2
Caption: knockdown. These expression changes were characterized through quantitative proteomics (Figure 6). A total of 6,5**4**  Additional file 4: Table S2Detailed information about the proteins identified in the SILAC peptide mixture of MDA-MB-231-ShNC cells (L) and MDA-MB-231-ShB cells (H)  Click here for file

Genes (5): CEMIP, GAPDH, PPP1R9B, S100A11, WASL
Column: 1471-2407-14-194-S1.xls-Table_S1-Additional_Table_S1_The_sequence_of_the_primers_used_in_this_study_for_the_semi-quantitative_RT-PCR_analysis
Caption: Total-RNA was extracted from **1**  Additional file 1: Table S1The sequence of the primers used in this study for the semi-quantitative RT-PCR analysis  Click here for file

Paper: PMC4007601
